Paper: PMC11262796
Gene lists read by software from the paper's tables and supplementary files (Rummagene). Names were converted to human gene symbols, whatever the organism studied; row order is not kept.

Column: elife-94007-supp4.xlsx-Sheet1-GENE
Genes (127): AASS ABHD11 ACAA1 ACADL ACADS ACO2 ACOT13 ACSS1 ACTB ACTN1 AK2 ALDH9A1 ANXA1 ANXA2 AP2B1 AP2M1 ATP5F1A ATP5F1C ATP5F1D ATP5IF1 ATP5PF ATP6V1A ATXN2 BAG2 BCAT1 BCL2L2 BLTP3A C1QBP CALR CAT CLIC4 CLPB CLPX CMC1 CNP COA4 COA6 COQ9 COX4I1 COX5A COX5B CRYAB CS CYCS DBT DLST DNAJA1 ECHS1 EFHD1 ETFB ETFDH FAHD2A FECH GANAB GLUD1 GNB1 GOLPH3 GRPEL1 GSR HADH HADHB HAGH HINT2 HSP90B1 HSPD1 HSPE1 HYOU1 IARS2 IDH2 IDH3G LETM1 LONP1 MACROD1 ME1 MLYCD MRPS11 MRPS15 MTFR1L MTPAP NADK2 NAXD NDUFA10 NDUFA12 NDUFA7 NDUFA9 NDUFAF2 NDUFS1 NDUFS3 NFS1 NSUN4 OAT OCIAD1 OGDH OXSM P4HA1 P4HB PCCA PDHA1 PDHX PDIA3 PDK3 PDP1 PITRM1 PKM PLPBP PNPT1 PPIB PPP1R12B PRDX3 PYCR1 RAB10 RAB11FIP5 RAB1B RAI14 RCN2 REXO2 RPL13 RRBP1 SLC16A1 TIMM8A TIMM8B TMEM263 TUFM UQCRC1 UQCRFS1 UQCRH VDAC3

Column: elife-94007-supp7.xlsx-Reaction_List-GPR
Genes (134): AADAT AASS ACAA2 ACADS ACAT1 ACLY ACO1 ACO2 ACSS1 ACSS2 ACSS3 ADK AGPAT5 AK1 AKR1A1 ALAD ALAS1 ALDH18A1 ALDH1L1 ALDH1L2 ALDH4A1 ALDH6A1 ALDH7A1 AMT ANPEP ARG1 ARG2 ASL ASNS ASS1 AUH BCAT2 BLVRA BLVRB CBS CDO1 CMPK2 CPOX CPT1B CPT2 CRLS1 CS CTH DHFR DHFR2 DLD ECHDC1 ECHS1 FASN FECH FH G6PD GAPDH GCDH GCLC GK GLDC GLUD1 GLUL GOT1 GOT2 GPAT2 GPD2 GPI GPT GPT2 GPX1 GPX2 GSR GSS HADH HIBCH HMBS HMGCL IDH1 IDH2 IL4I1 IVD LDHB MAT2A MCEE MDH1 MDH2 ME1 ME2 ME3 MECR MMUT MPST MTHFD1 MTHFD1L MTHFD2L NME4 NNT NOS2 OAT OXCT1 PC PCK2 PFKM PGD PGK1 PGLS PGS1 PHGDH PKM PLD3 PPA1 PPA2 PPOX PSAT1 PSPH PTPMT1 PYCR1 RPIA SHMT1 SHMT2 SLC25A1 SLC25A10 SLC25A11 SLC25A15 SLC25A18 SLC25A20 SLC25A21 SLC25A29 SLC25A3 SLC25A42 SUCLA2 TALDO1 TAMM41 TKT TPI1 UROD UROS

Column: elife-94007-supp8.xlsx-Reaction_List-GPR
Genes (147): AADAT AASS ABAT ACAA2 ACADS ACAT1 ACLY ACO1 ACO2 ACOT2 ACSS1 ACSS2 ACSS3 ADK ADSL AGMAT AGPAT5 AK1 AKR1A1 ALAD ALAS1 ALDH18A1 ALDH1L2 ALDH4A1 ALDH5A1 ALDH6A1 ALDH7A1 AMPD1 ANPEP ARG1 ARG2 ASL ASNS ASPG ASS1 AUH AZIN2 BCAT2 BDH1 BLVRA BLVRB CBS CDO1 CKMT2 CMPK2 CPOX CPT1B CPT2 CRLS1 CS CTH DHFR DHFR2 ECHDC1 ECHS1 FASN FECH FH G6PD GAPDH GCAT GCDH GCLC GK GLO1 GLUD1 GLUL GOT1 GOT2 GPAT2 GPD2 GPI GPT GPT2 GPX1 GPX2 GSR GSS HADH HAGH HIBCH HMBS HMGCL HMGCS2 IDH1 IDH2 IL4I1 IVD LDHB LDHD MAOB MAT2A MCEE MDH1 MDH2 ME1 ME2 ME3 MECR MMUT MPST MTHFD1 MTHFD1L MTHFD2L NME4 NNT NOS2 OAT OXCT1 PC PCK2 PFKM PGD PGK1 PGLS PGS1 PHGDH PKM PLD3 PPA1 PPA2 PPOX PSAT1 PSPH PTPMT1 PYCR1 RPEL1 RPIA SAT2 SHMT1 SHMT2 SLC25A1 SLC25A10 SLC25A11 SLC25A15 SLC25A18 SLC25A20 SLC25A29 SLC25A3 SLC25A42 SUCLA2 TALDO1 TAMM41 TKT TPI1 UROD UROS
